Paper: PMC6937350
Source: Rummagene, which extracts columns of genes from supplementary tables. Genes are given as human symbols even where the study used another organism, and not in the table's order.

Column: 12307_2019_Article_233.nxml--Marker
Caption: from different tumor types can secrete soluble factors, such as Galectin-3, GDF-15, IL-10, IL-13, PGE**2**  Immunomodulatory molecules detected in CSCs/CICsIL-4IL-10, IL-13TGFBSTAT3GDF15Galectin-3IDOCD200PD-L1B7-H3 and B7-H4
Genes (10): ALDH1A1, SOX2, ABCB5, LGR5, THY1, CD44, CBX3, ALCAM, PROM1, CD24

Column: 12307_2019_Article_233.nxml--Molecule
Genes (7): IL4, CD200, TGFB1, STAT3, CD274, IDO1, GDF15
